Paper: PMC3704157
Source: Rummagene, which extracts columns of genes from supplementary tables. Genes are given as human symbols even where the study used another organism, and not in the table's order.

Column: nihms474984.nxml--Gene
Caption: with multiple individuals carrying mutations in either of the two novel epileptic encephalopathy genes, CHD**2**  Pathogenic and likely pathogenic variants in novel epileptic encephalopathy genesCHD2SYNGAP1MBD5GABRG2MEF2CHNRNPU
Genes (6): CHD2, MEF2C, SYNGAP1, GABRG2, HNRNPU, MBD5

Column: NIHMS474984-supplement-1.pdf-0-Gene
Caption: perform comprehensive sequence analysis of 65 genes (19 known genes and 46 candidate genes) (**Supplementary Fig. 1**)
Genes (6): CDKL5, UBE3A, KCNQ2, SCN1A, SCN8A, KCNT1
